Source: Rummagene, which extracts columns of genes from supplementary tables. Genes are given as human symbols even where the study used another organism, and not in the table's order.

Genes (416): A2ML1, ACAA1, ACACA, ACLY, ACOX1, ACOX3, ACSL3, ACTB, ACTBL2, ACTC1, ACTG1, ACTN1, ACTN4, ADGRG1, AHNAK, AIFM1, AK2, AKAP8, ALB, ALCAM, ALDH3A2, ALDOA, ANXA1, ANXA2, ANXA3, ANXA5, ANXA8, ANXA8L1, ARL6IP4, ATL3, ATP1A1, ATP1B1, ATP1B3, ATP2A2, ATP2B4, ATP5F1A, ATP5F1B, ATP5PO, BCAM, BCAP31, BSG, C19orf33, CALM1, CALU, CANX, CAPNS1, CAV1, CAVIN1, CBX3, CCAR2, CCDC80, CCN1, CCT2, CD109, CD44, CDC5L, CDCP1, CDH1, CDH13, CDH3, CELSR2, CES2, CFL1, CKAP4, CKMT1A, CLCA2, CMAS, CORO1C, COX4I1, COX5A, CRKL, CROT, CRYAB, CSTB, CTNNA1, CTNNA2, CTNNB1, CTNND1, CTSC, CTSD, CYB5R1, CYB5R3, CYCS, DBT, DCBLD1, DDOST, DDX17, DDX3X, DDX42, DDX5, DHX15, DHX9, DSC2, DSC3, DSG2, DSG3, DSP, DSTN, ECH1, EEF1A1, EEF1D, EEF1G, EEF2, EFNB1, EGFR, ELAVL1, EMD, ENO1, EPHA2, EPHA4, EPHB2, EPPK1, ERH, ERP29, ESYT1, EZR, F11R, F3, FABP5, FASN, FAT1, FAT2, FH, FKBP1A, FLNA, FLNB, FLNC, FLRT3, FN1, FUBP1, FUBP3, FUS, FXR1, GANAB, GAPDH, GLUD1, GNAI2, GOT2, GSTK1, GTF2I, H2BC12, HACD2, HACL2, HADHA, HADHB, HBA1, HBD, HK1, HLA-A, HLA-B, HLA-C, HMOX2, HNRNPA1, HNRNPA2B1, HNRNPA3, HNRNPD, HNRNPF, HNRNPH1, HNRNPH2, HNRNPH3, HNRNPK, HNRNPL, HNRNPM, HNRNPU, HSD17B4, HSP90AA1, HSP90AB1, HSP90B1, HSPA1A, HSPA5, HSPA8, HSPA9, HSPB1, HSPD1, HSPE1, HTRA1, HTRA2, HYOU1, IGSF8, ILF3, IQGAP1, ITGA2, ITGA3, ITGA6, ITGAV, ITGB1, ITGB4, ITGB6, JUP, KHDRBS1, KHSRP, KPNB1, KRT1, KRT10, KRT13, KRT14, KRT17, KRT2, KRT5, KRT6A, KRT76, L1CAM, LAMA3, LAMB3, LAMC2, LDHA, LGALS1, LGALS7, LIMA1, LMAN1, LMNA, LRPAP1, LUC7L2, LYN, LYZ, MAOA, MATR3, MAVS, MCCC1, MCCC2, MDH2, MELTF, MET, MGST3, MIF, MISP, MPZL1, MSLN, MT-CO2, MT2A, MTCH2, MYH9, MYL12B, MYL6, MYOF, MYORG, NDUFS3, NECTIN1, NECTIN4, NME2, NNT, NONO, NPM1, NUCLEOLIN, NUDT21, NUP155, OPA1, P4HB, PARK7, PC, PCBP1, PCCA, PCCB, PCMT1, PDIA3, PDIA4, PELP1, PFN1, PGAM1, PGRMC1, PGRMC2, PKM, PKP3, PLEC, PLXNA1, PLXNA2, PLXNB2, PPIA, PPIB, PRDX1, PRDX2, PRDX5, PRDX6, PRKDC, PRNP, PROCR, PROM2, PRPF19, PSPC1, PTBP1, PTGFRN, PTK7, PTPN1, PTPRF, PTPRK, PUF60, RAB11A, RAB2A, RAB35, RAB5B, RAB5C, RAN, RAP1B, RBBP4, RBM14, RBM25, RBM39, RPL10A, RPL11, RPL13, RPL13A, RPL17, RPL19, RPL22, RPL23A, RPL24, RPL29, RPL3, RPL38, RPL4, RPL9, RPN1, RPN2, RPS13, RPS15, RPS16, RPS19, RPS2, RPS20, RPS23, RPS3, RPS3A, RPS4X, RPS5, RPS6, RPS7, RPS8, RPSA, RRBP1, RTN4, S100A11, S100A14, S100A16, S100A6, SAFB, SBSN, SEC22B, SERPINB2, SERPINB5, SERPINE1, SERPINH1, SF1, SF3A1, SF3B1, SFN, SFPQ, SIRPA, SLC16A1, SLC25A1, SLC25A12, SLC25A13, SLC25A24, SLC25A3, SLC25A5, SLC25A6, SLC39A10, SLC3A2, SLC7A5, SND1, SNRNP27, SNRNP70, SNRPA, SNRPD1, SPINT1, SPRR1B, SRSF1, SRSF2, SRSF3, ST14, STEAP4, STOM, SUB1, SUSD2, SYNCRIP, TACSTD2, TAGLN, TAGLN2, TECR, TFRC, TGFBI, TGM1, TGM2, THRAP3, TIGAR, TIMP3, TKT, TMPO, TOR1AIP1, TPM2, TPM3, TRIM28, TUBA1B, TUBA4A, TUBB, TUBB2A, TUBB3, TUBB4B, TUBB6, TUFM, TXN, U2AF2, UBA1, UBB, UQCRC1, UQCRC2, VAPA, VCP, VDAC1, VDAC2, VDAC3, VTN, XRCC5, XRCC6, YES1, YWHAQ, YWHAZ
Column: mmc1.xlsx-Significant_E7-Y25A_surface_pro-Cellular_Protein

Paper: PMC10958106
